Paper: PMC12331966 (part 4 of 4)
Source: Rummagene, which extracts columns of genes from supplementary tables. Genes are given as human symbols even where the study used another organism, and not in the table's order.

Column: 41467_2025_62619_MOESM10_ESM.xlsx-Figure_5D-Unnamed_13
Genes (1176): AAMDC, AASDHPPT, ABCB7, ABCC1, ABCC4, ABCF1, ABHD17B, ABHD3, ABHD6, ABI1, ABITRAM, ABT1, ACAT1, ACOT13, ACP6, ACTL6A, ACTN4, ADAM22, ADGRE5, ADPRS, ADSL, ADSS2, AFAP1L1, AGA, AGAP3, AGBL5, AHCY, AIFM2, AIMP2, AKR1B1, AKR7A2, AKT2, ALKBH1, ALKBH2, ALKBH6, AMD1, ANGEL2, ANGPTL4, ANKRD11, ANKRD13A, ANKRD27, ANKRD34A, ANKRD54, ANP32E, ANXA2, ANXA4, ANXA6, AP1B1, AP1S1, AP2A2, AP3B1, AP3D1, APBA2, APBB2, APP, ARFRP1, ARHGAP12, ARHGAP22, ARHGDIA, ARL2, ARL3, ARMCX6, ARMH3, ARNT, ARPC4, ARPC5, ASAH1, ASAH2, ASB14, ASB7, ASNS, ASNSD1, ATAD3A, ATG4C, ATP5MF, ATP5PO, ATP6V0C, ATP6V0E1, ATP6V1E1, ATP8B3, AZIN1, AZIN2, BAIAP2, BBOF1, BBS2, BCAP31, BCAS4, BCAT2, BCKDK, BIN3, BIRC5, BLVRB, BMAL2, BMPR1B, BORA, BORCS5, BRD3, BRD4, BRD7, BRI3BP, BRMS1, BTBD6, BZW2, C10orf95, C12orf56, C12orf57, C1orf198, C1orf50, C2orf76, C5orf24, C5orf58, C8orf76, C8orf82, CABYR, CACYBP, CALB2, CALM2, CALR, CAMK1D, CAMTA1, CAPN5, CAPNS1, CAPRIN1, CAPZA1, CARMIL1, CASD1, CASZ1, CAV1, CBR3, CBX4, CCAR1, CCDC117, CCDC124, CCDC167, CCDC22, CCDC28B, CCDC32, CCDC66, CCDC69, CCDC9, CCDC91, CCM2, CCNA1, CCND1, CCNH, CCNY, CD164, CD99L2, CDADC1, CDC123, CDC14B, CDC42EP3, CDC45, CDC6, CDCA8, CDH24, CDIN1, CDK10, CDK8, CDPF1, CEBPB, CENPP, CEP57L1, CEP95, CERS2, CETN3, CFAP20, CFAP298, CFAP300, CFAP418, CFL1, CHAF1B, CHCHD1, CHCHD5, CHFR, CHMP4A, CHRNB1, CHST12, CHUK, CHURC1, CIAPIN1, CIB1, CIPC, CIZ1, CKLF, CKS1B, CLASRP, CLBA1, CLDN10, CLGN, CLIC4, CLIP3, CLK3, CNBP, CNIH1, CNOT9, CNTD1, COA1, COG1, COG5, COG7, COMMD1, COMMD9, COP1, COPE, COPG1, COPS4, COPS7B, COPZ1, COX15, COX16, COX7B, COX7B2, COXFA4, CPVL, CRABP2, CRYZL1, CSNK2A1, CSRP1, CSTB, CTF1, CTNNBL1, CTNS, CTU2, CUTA, CUTC, CUX1, CWC15, CXCL2, CYB561A3, CYB5B, CYCS, CYP20A1, CYP27C1, CYREN, CYTH3, DAD1, DBI, DCUN1D4, DDIAS, DDX39A, DDX46, DDX56, DEGS1, DGCR6, DGKA, DGKZ, DHCR24, DHRS7, DIMT1, DIPK1A, DMKN, DNAH14, DNAJB1, DNAJC28, DNAJC30, DNAJC7, DNAJC8, DNASE2, DNM1L, DNTTIP1, DPCD, DPM2, DPM3, DR1, DRC9, DRG1, DSEL, DTNBP1, DTX3L, DTYMK, DUS3L, DUSP11, DYNC2LI1, DYNLT1, DYNLT2B, DYRK4, E2F4, EBNA1BP2, EBP, ECHDC1, ECI2, EDC3, EDF1, EEF1AKMT1, EEIG2, EHMT2, EIF2A, EIF2B1, EIF2B4, EIF3D, EIF3K, EIF4A3, EIF4ENIF1, EIF5AL1, EIF5B, EIF6, ELOC, ELOVL4, ELP6, EOLA2, EPHB4, EPN2, ERCC3, ERGIC2, ERH, ERICH1, ERLIN1, ERO1A, ESRRA, ESYT2, ETFA, EXOC1, EXOC3, EXOSC1, EXOSC10, EXOSC5, EZH1, EZR, FAHD1, FAM149B1, FAM162A, FAM169A, FAM171A1, FAM171B, FAM241B, FAM32A, FAM89B, FAR1, FAR2, FARSA, FAXC, FBH1, FBRS, FBXO4, FBXO6, FBXW11, FEZ2, FGD1, FGF12, FHOD3, FIP1L1, FKBP15, FKBP4, FLOT2, FNBP1, FOXM1, FRA10AC1, FRS3, FSTL1, FUNDC1, G6PD, GABPB1, GAD1, GAGE1, GAGE12D, GAGE12F, GAGE12I, GAGE12J, GAGE2A, GAGE2B, GAGE2C, GAGE2E, GAGE8, GALNT1, GARIN5A, GAS6, GCLM, GCSH, GDPGP1, GEMIN2, GEMIN7, GFPT2, GID4, GKAP1, GLRB, GLRX, GLRX3, GMEB1, GMFB, GMIP, GMNN, GMPR2, GNA12, GNPDA1, GOLIM4, GORASP2, GOSR2, GOT1, GPAT3, GPM6B, GPN3, GPR108, GPX3, GRIN2B, GSAP, GSTM4, GTF2E2, GTF2F1, GTF2H5, GTSE1, H2AB2, HACL1, HADHA, HAUS1, HBS1L, HCCS, HCN2, HDAC2, HDAC5, HDDC2, HDDC3, HDGF, HECTD2, HERC2, HERPUD2, HGS, HHEX, HIF1A, HINFP, HIP1, HIRIP3, HLA-B, HLA-DMA, HM13, HMGCL, HMGN5, HMOX1, HMOX2, HNRNPA1L2, HNRNPM, HS2ST1, HSD17B10, HSD17B4, HSP90B1, HYAL3, IFI6, IFITM1, IFITM2, IFITM3, IFNGR1, IFT25, IFT27, IFT38, IFT81, IL6ST, IMPACT, ING2, ING3, INPP5A, INSYN2A, IP6K2, IQGAP1, IRAK1, ISY1, ITCH, ITGA6, ITPA, ITPK1, ITPR3, ITSN1, ITSN2, JADE2, JOSD1, KARS1, KBTBD2, KCNMA1, KCTD19, KDM2B, KDM6B, KIAA0513, KIAA1549, KIF13A, KIF1B, KIF3C, KIF9, KLF6, KLHL36, KNOP1, KPNA2, KRT34, LAGE3, LAMP1, LAMP3, LANCL2, LAPTM4A, LAPTM4B, LARP1B, LARP7, LASP1, LDHA, LDHB, LEPROTL1, LETMD1, LITAF, LLPH, LMO7, LOXL1, LRPAP1, LRRC41, LSM3, LUC7L2, LUC7L3, LY6E, LYAR, LYRM7, M6PR, MACO1, MAD1L1, MAEA, MAGEA12, MAGEA4, MAK16, MAMLD1, MAP1LC3B2, MAP2K5, MAP3K15, MAP3K2, MAP3K3, MAP4K4, MARCKSL1, MARK1, MARK4, MAX, MCCC1, MCMBP, MCTP1, MED11, MED19, MED21, MEF2A, MEGF9, MESD, METAP1, METAP2, METTL6, MEX3C, MEX3D, MFGE8, MGST1, MICA, MICB, MICOS10, MIMS2, MIS18A, MIX23, MKKS, MKRN3, MKS1, MLLT1, MLXIP, MNT, MOB4, MORF4L1, MORF4L2, MOXD1, MPHOSPH6, MPP1, MPRIP, MRAP2, MRI1, MROH1, MRPL12, MRPL15, MRPL16, MRPL21, MRPL22, MRPL30, MRPL32, MRPL4, MRPL40, MRPL48, MRPL52, MRPL9, MRPS10, MRPS18A, MRPS23, MRPS24, MRPS26, MRPS30, MRRF, MRS2, MRTO4, MSN, MTFR1, MTHFD2, MTSS1, MTSS2, MTX2, MYADM, MYBL2, MYL12B, MYL6, MYL9, MYPOP, NAA38, NACA, NACC1, NACC2, NADK2, NAE1, NAGA, NALCN, NAPA, NAT14, NBL1, NCAPG2, NCBP1, NCOA5, NCOA7, NCOR1, NCOR2, NDRG3, NDUFA10, NDUFA7, NDUFA9, NDUFAF4, NDUFB1, NDUFB6, NDUFB7, NDUFB8, NDUFS6, NECAP2, NEDD1, NEDD8, NEK7, NENF, NET1, NFATC3, NFS1, NHSL3, NICOL1, NKAPD1, NKX2-5, NME1, NMI, NOAZFP, NOC4L, NOL12, NOP10, NOP58, NPIPB11, NPLOC4, NR0B1, NR2C2, NR2F6, NRP2, NSFL1C, NSMCE1, NTAN1, NTAQ1, NUB1, NUBP1, NUCKS1, NUCLEOLIN, NUDC, NUDT2, NUDT6, NUDT7, NUFIP2, NUP93, NUTF2, NXN, OARD1, ODC1, OGFRL1, ORC4, ORC6, OTUB1, OXR1, P3H1, P3H2, PAFAH1B1, PAFAH1B2, PAIP2, PAK3, PALM, PANK2, PARG, PARK7, PARP1, PAX6, PCCB, PCM1, PCYOX1, PDCD7, PDK2, PDXK, PDZD11, PEX14, PFDN1, PFDN2, PFDN4, PFKL, PFKP, PFN1, PFN2, PGAM1, PGAP6, PGCKA1, PGM2, PGRMC1, PHACTR1, PHACTR4, PHB1, PHC1, PHC3, PHF20L1, PHGDH, PHKB, PHLDA2, PHPT1, PIAS2, PIGA, PIGP, PIGU, PIH1D1, PIK3AP1, PIK3R2, PIN4, PIP4K2A, PIP4K2B, PIP4K2C, PKM, PKN1, PKP4, PLAA, PLAC8, PLAGL1, PLAUR, PLCB3, PLCB4, PLEKHF1, PLEKHM2, PLEKHO1, PLGRKT, PLK1, PLP2, PLPP2, PLRG1, PLS1, PMF1, PMM1, PMPCA, PNPT1, PNRC2, POC1B, POLE, POLR1H, POLR2E, POLR2F, POLR2J3, POLR3C, POLR3K, POM121, POPDC1, PORCN, POU6F1, PPA1, PPIB, PPIF, PPIG, PPIH, PPM1G, PPME1, PPP1CB, PPP1R7, PPP2CA, PPP2R5A, PPP3CA, PPP5C, PPP6R1, PPP6R2, PPT1, PRICKLE1, PRKAB1, PRKCSH, PRKD3, PROCR, PRPF19, PRPF3, PRPF31, PRPF39, PRR16, PSIP1, PSMA5, PSMB2, PSMB3, PSMB5, PSMB8, PSMC1, PSMC4, PSMD11, PSMD7, PSME3IP1, PSORS1C1, PTMA, PTPN1, PTPN9, PTPRR, PTTG1IP, PWP1, PXMP2, PXN, QTMAN, R3HDM2, RAB14, RAB2A, RAB40C, RAB7A, RAB8B, RAF1, RALGDS, RALGPS2, RAPGEF1, RASSF3, RBCK1, RBM4, RBM45, RBM4B, RBMS1, RBMS2, RBMX2, RBMXL1, RBX1, RC3H2, RCC1, RCN3, RDH14, RDX, REEP2, REPS2, RFC2, RFX2, RHBDL2, RHOF, RHOXF2B, RHPN2, RIMKLA, RINT1, RIOK1, RIOX2, RMP24, RNASET2, RNF125, RNF14, RNF19B, RNF216, RNF5, ROBO3, RPA2, RPAP3, RPF1, RPN2, RPP30, RPUSD1, RPUSD3, RRP1, RRP7A, RSU1, RTF2, RTL8A, RTRAF, RUBCN, RUFY2, RUFY3, S100A11, S100A2, S1PR2, SAMD12, SAMM50, SAP30, SARNP, SASS6, SCAF8, SCAMP3, SCNM1, SCOC, SDHAF2, SDHAF3, SEC31A, SEC62, SEC63, SEMA3C, SEPSECS, SERGEF, SERPINE1, SESN2, SEZ6L2, SF3A1, SF3A2, SF3A3, SF3B4, SFPQ, SFR1, SGF29, SGO1, SH3BGRL3, SIKE1, SIPA1, SLAIN2, SLC1A5, SLC20A2, SLC25A44, SLC25A51, SLC26A2, SLC27A4, SLC29A1, SLC29A2, SLC35A2, SLC35D2, SLC35F1, SLC36A1, SLC39A13, SLC3A2, SLC45A4, SLC71A1, SLC9A1, SLIRP, SMAD1, SMARCA4, SMC5, SMG9, SMIM13, SMIM8, SMN2, SMU1, SMYD5, SND1, SNRNP27, SNRNP40, SNRNP48, SNRPB2, SNRPC, SNU13, SNW1, SNX16, SOD1, SOHLH2, SORT1, SP110, SPATA20, SPC24, SPIRE1, SPMIP4, SPR, SREBF2, SREK1IP1, SRF, SRI, SRP14, SRPK1, SRRM2, SRSF11, SS18L1, SSBP3, SSH1, STAM2, STAT1, STAT3, STEAP1, STEAP1B, STEAP2, STK10, STK25, STK38, STK38L, STK40, STRADA, STRAP, STRBP, STX10, STX11, STX16, STXBP2, SUCLA2, SUCLG1, SUGP1, SUMO1, SUN1, SUPV3L1, SUSD1, SWSAP1, SYCE1, SYCP2, SYNGR3, SYNJ2BP, SYTL3, TADA2A, TAF5, TAF9, TATDN3, TAX1BP1, TAX1BP3, TBC1D10A, TBC1D31, TBC1D5, TBCA, TBKBP1, TCEAL9, TCERG1, TCF25, TCF7, TDRD3, TDRD9, TECR, TES, TFPI2, TFPT, THAP3, THOC7, TIA1, TIGD1, TIMM17A, TIMM44, TIMMDC1, TIMP1, TIPE3, TIPRL, TK1, TM9SF4, TMEM109, TMEM138, TMEM14C, TMEM158, TMEM192, TMEM205, TMEM238, TMEM256, TMEM259, TMEM263, TMEM39B, TMEM43, TMEM44, TMEM45A, TMEM50A, TMEM50B, TMEM62, TMEM63B, TMEM69, TMEM97, TMEM9B, TMLHE, TMOD3, TMSB4X, TNRC6C, TOLLIP, TOMM34, TOP1MT, TOPBP1, TP53, TP53BP2, TP53RK, TP73, TPM3, TPX2, TRABD, TRAF7, TRAK2, TRAP1, TRAPPC3, TRIAP1, TRIM16, TRIM21, TRIM24, TRIM25, TRIM37, TRIM58, TRIM62, TRIOBP, TRIQK, TRMT2B, TRMU, TSC1, TSEN15, TSLIG2, TSPAN4, TTC1, TTC5, TTPA, TTYH3, TUBA1A, TUBB2A, TUBB2B, TUBG1, TVP23B, TWF2, TXN2, TXNDC11, TXNL1, U2AF2, UBALD2, UBAP2, UBE2E3, UBE2K, UBE2L3, UBE2V2, UBE2W, UBL7, UBXN4, UBXN6, UBXN8, UCHL5, UCKL1, UCP2, UGGT2, UHMK1, UHRF2, UNC93B1, UPF1, UPF3B, UQCC6, UQCRH, UQCRHL, USF3, USP22, USP36, USP44, USP49, USP6NL, USP8, UTP11, UXT, VGLL4, VIM, VPS26A, VPS72, VRK2, VSIG10, VSTM1, VTA1, VTI1B, WASHC5, WASL, WBP11, WBP4, WDR18, WDR43, WDR62, WDR76, WDTC1, WNT5B, WSB1, XAB2, XAGE1B, XPO6, XRCC1, YBX2, YES1, YTHDF1, YWHAG, YWHAZ, ZBTB25, ZC3H14, ZC3H7A, ZCCHC4, ZFR, ZFYVE9, ZIC5, ZMAT2, ZNF140, ZNF160, ZNF165, ZNF280C, ZNF286A, ZNF335, ZNF622, ZNF675, ZNF732, ZNF777, ZNF787, ZNF814, ZNG1A, ZNG1B, ZSCAN22, ZW10

Column: 41467_2025_62619_MOESM10_ESM.xlsx-Figure_5H-Unnamed_3
Genes (1006): AAGAB, AAK1, ABCB7, ABCF1, ABI1, ABLIM3, ABT1, ACADM, ACAT1, ACBD5, ACIN1, ACO1, ACO2, ACOT13, ACP2, ACTL6A, ACTMAP, ACTN4, ADAT2, ADD1, ADD2, ADSL, ADSS2, AFAP1L1, AGAP3, AGBL5, AHCY, AIDA, AIFM1, AIFM2, AKAP7, AKR1B1, AKR7A2, AKT2, ALDH18A1, ALDH4A1, ALG6, ALKBH6, AMPD2, ANKRD11, ANKRD13A, ANP32A, ANP32B, ANP32E, ANTXR1, ANXA2, ANXA4, ANXA6, AP1B1, AP1S1, AP2A2, AP3B1, AP3D1, AP3S2, APBA2, APBB2, APMAP, APOBEC3D, APP, ARFRP1, ARGLU1, ARHGDIA, ARL1, ARL2, ARL3, ARMH3, ARNT, ARPC5, ASAH2, ASB7, ASCC1, ASCC2, ASNSD1, ATAD3A, ATAD3B, ATP11B, ATP5MC3, ATP5MF, ATP5PO, ATP6AP1, B4GALT2, BARX2, BBS2, BBX, BCAP31, BCAT2, BCCIP, BECN1, BKGD, BLVRB, BMP2K, BORCS8-MEF2B, BRD3, BRD4, BRD7, BRMS1, BTF3L4, BUB1B, C12orf56, C1orf198, C6orf89, CAB39L, CALU, CAPN2, CAPNS1, CAPRIN1, CARMIL1, CAV1, CC2D1A, CCAR1, CCDC124, CCDC157, CCDC167, CCDC22, CCDC32, CCDC34, CCDC51, CCDC6, CCDC66, CCDC91, CCND1, CCNY, CDC123, CDC25B, CDC45, CDC5L, CDIN1, CDK10, CDK14, CDK5, CDPF1, CENPP, CEP104, CEP170, CEP57L1, CEP63, CERCAM, CERS2, CETN3, CFAP298, CFAP418, CHCHD1, CHD1L, CHFR, CHMP4A, CHMP4B, CHTF8, CHURC1, CIAPIN1, CIB1, CILK1, CINP, CIZ1, CLASRP, CLBA1, CLDN12, CLGN, CLIC4, CLIP3, CNDP2, CNIH4, CNOT9, CNTLN, COA1, COG1, COG5, COMMD9, COPE, COPS7B, COPZ1, COX15, COX7B, CPEB1, CPNE1, CPQ, CPSF2, CPT1A, CPVL, CRLF3, CSDE1, CSE1L, CSNK2A1, CSTF2, CTNNBL1, CTNS, CTSO, CUL2, CUTA, CUX1, CUZD1, CWC15, CXADR, CYP4V2, DAB2, DAXX, DBI, DCAKD, DCTN5, DCUN1D4, DDRGK1, DDX46, DDX56, DDX6, DELE1, DERL1, DGLUCY, DHCR24, DHCR7, DHRS7, DIPK1A, DIS3L, DMAP1, DNAJC1, DNAJC30, DNAJC6, DNAJC7, DNASE2, DNM1L, DNM2, DNMT1, DNTTIP1, DPCD, DPP8, DPP9, DRC4, DRG1, DTNBP1, DTWD1, DTX3L, DTYMK, DUSP11, DYNC1I2, DYNC2LI1, DYNLT1, E2F4, EBNA1BP2, EBP, ECHDC1, ECI2, ECT2, EDC3, EDF1, EEF1G, EFHD2, EHMT2, EIF2A, EIF2B1, EIF2B4, EIF3D, EIF4G3, EIF5B, ELP6, EMC2, EPHB4, EPN2, ERCC4, ERGIC2, ERICH1, ESRRA, ETFA, ETS1, EXOC1, EXOC3, EXOC6, EXOSC1, EXOSC10, EXOSC4, EXOSC5, EXOSC7, EXOSC8, FAHD1, FAM162A, FAM168A, FAM234A, FAM3C, FAR1, FAR2, FBH1, FBRS, FBXO2, FBXO27, FBXO3, FBXO36, FBXO7, FBXW11, FEZ2, FGD1, FGF1, FH, FIBP, FIP1L1, FKBP15, FKBP3, FKBP5, FLOT2, FNBP1, FNBP1L, FOXJ3, FOXM1, FRA10AC1, FSD1, FSTL1, FZD2, GAD1, GAGE12J, GAGE2C, GAK, GALNT13, GBA1, GEMIN7, GET4, GID4, GLRX3, GMPR2, GNAI2, GNAS, GNG12, GNPDA2, GOLIM4, GOLM1, GOLM2, GORASP2, GPALPP1, GPR108, GRIN2B, GSTM4, GTF2E2, GTF2H5, GTPBP4, GTPBP8, GUF1, GUSB, H2AB2, HACL1, HADHA, HDAC2, HDAC5, HDDC3, HDGF, HDGFL3, HDHD2, HDLBP, HERPUD2, HGS, HIP1, HIRIP3, HM13, HMBS, HMGN1, HMGN5, HMGXB4, HNRNPM, HNRNPUL1, HOXC9, HS2ST1, HSD17B4, HSP90B1, HSPBAP1, IDH2, IFI27L1, IFT27, IFT56, IFT74, IGF2BP1, IMPACT, INPP5A, IQGAP1, ITGA6, ITM2C, ITPA, ITPK1, ITPR3, ITSN1, KARS1, KAT2B, KCNMA1, KCTD19, KCTD20, KCTD5, KDM2B, KIAA0513, KIF22, KIF3A, KIF3C, KLHDC3, KNOP1, KRT10, LAMP1, LAMP2, LAMP3, LANCL2, LARP7, LAS1L, LASP1, LAYN, LDHA, LDHB, LEO1, LETMD1, LIG1, LITAF, LIX1L, LMO7, LONP2, LRPAP1, LRRC41, LRRC47, LRRC69, LRRCC1, LSM14B, LSM3, LUC7L3, LYAR, LYRM7, LZTFL1, M6PR, MAD1L1, MAEA, MAGEA4, MAK16, MAP3K2, MAP3K3, MAP4K4, MAPKAPK3, MAPRE2, MARK4, MCM4, MCM5, MCTP1, MCTS1, MED10, MED11, MED14, MED21, MED28, MEF2D, MEGF9, MESD, METAP1, METTL1, METTL17, METTL6, MFN2, MGRN1, MGST1, MICAL2, MICOS10, MICU1, MIS18A, MIX23, MKKS, MKNK1, MKRN3, MKS1, MLEC, MLLT1, MLXIP, MOXD1, MPHOSPH6, MPP1, MPPE1, MPRIP, MPV17, MRI1, MROH1, MRPL16, MRPL21, MRPL22, MRPL30, MRPL32, MRPL4, MRPL40, MRPL48, MRPL52, MRPL9, MRPS10, MRPS14, MRPS18A, MRPS23, MRPS24, MRPS28, MRPS30, MRRF, MRS2, MRTO4, MSN, MTFR1, MTFR1L, MTSS1, MTSS2, MXD3, MXD4, MYBL2, MYL9, MYLK, MYO1C, NACC2, NAGA, NALCN, NAP1L4, NBN, NBPF1, NCAPG2, NCAPH2, NCOA5, NCOA7, NCOR1, NCOR2, NDRG3, NDUFA10, NDUFA9, NDUFB1, NDUFB6, NDUFB7, NDUFB8, NDUFS2, NDUFS6, NECAP2, NEDD1, NEDD8, NELFCD, NFATC3, NFIA, NIF3L1, NKAPD1, NME1, NME2, NMI, NOC4L, NOL9, NPHP1, NPLOC4, NQO1, NR1H3, NRGN, NRP2, NSFL1C, NSMCE1, NT5C3B, NUB1, NUBP1, NUCKS1, NUCLEOLIN, NUDC, NUDT2, NUDT3, NUDT6, NUP37, NUP62, NUP93, NUTF2, NXN, OAT, OAZ2, ODF2, OGG1, P4HB, PAAF1, PAFAH1B1, PAFAH1B2, PAFAH1B3, PAPOLA, PAQR7, PARG, PARK7, PARP1, PARP3, PCCB, PCIF1, PCM1, PDCD5, PDCD6, PDCD7, PDHA1, PDIA6, PDK2, PDXK, PDZD11, PELP1, PEMT, PFDN4, PFKL, PFKP, PFN1, PGAM1, PGM1, PGM2, PHACTR1, PHACTR4, PHB1, PHC1, PHC3, PHKB, PIGK, PIGP, PIGU, PIH1D1, PIK3R1, PIK3R2, PIN4, PIP4K2A, PIP4K2B, PIP4K2C, PISD, PITPNC1, PKM, PKN1, PKP4, PLAGL1, PLCB3, PLD2, PLEKHM2, PLGRKT, PLP2, PLPP2, PMF1, PMM1, PMPCA, PNN, PNPT1, POC1B, POLD3, POLL, POLR2E, POLR2F, POLR3H, POM121, POPDC1, PPA1, PPAT, PPIA, PPIB, PPIG, PPIH, PPP1R7, PPP2R1A, PPP3CA, PPP5C, PPP6R1, PPT1, PRDX5, PRKAB1, PRKAR1A, PRKCSH, PROCR, PRPF19, PRPF31, PRPF39, PRRC1, PSIP1, PSMB1, PSMB5, PSMB7, PSMB8, PSMC1, PSMC3, PSMD11, PSMD5, PSORS1C1, PTGR2, PTMA, PTMS, PTP4A2, PTPN1, PTPN18, PTPN9, PTPRR, PTTG1IP, PWP1, PXDN, PXN, R3HDM2, RAB27B, RAB2A, RAB7A, RAI14, RALB, RALGPS2, RALY, RANGAP1, RAP1B, RAPGEF1, RASGEF1A, RASSF3, RASSF4, RAVER1, RBM45, RBMS2, RBMX2, RBPMS, RBX1, RCC1, RCC1L, RCC2, RCN3, RDX, RECQL, REPS2, RERE, RFC2, RGS19, RIOK1, RNF14, RNF216, RNF38, RNF5, RORA, RP9, RPA2, RPF1, RPL35, RPL37, RPL37A, RPL6, RPN2, RPP14, RPP30, RPS17, RPS26, RPUSD3, RRP1, RRP15, RRP7A, RSU1, RTRAF, RUFY2, RUFY3, RWDD3, S100A11, SAAL1, SAMD12, SAMM50, SAR1A, SARNP, SASS6, SCAF8, SCAMP3, SCARB1, SCOC, SCRN3, SDAD1, SDF4, SEC24C, SEC62, SEC63, SEL1L3, SENP3, SEPSECS, SETD4, SEZ6L2, SF3A1, SF3A2, SF3A3, SFSWAP, SFXN1, SGF29, SH3BGRL2, SH3BGRL3, SH3GLB1, SHLD1, SHMT1, SIGMAR1, SIRAL2, SLAIN2, SLC10A7, SLC25A1, SLC25A20, SLC25A28, SLC25A35, SLC25A44, SLC25A51, SLC26A2, SLC29A1, SLC35D2, SLC35F1, SLC35F6, SLC36A1, SLC38A9, SLC7A6, SLIRP, SMAD4, SMARCC1, SMARCC2, SMARCD1, SMC5, SMG9, SMIM10, SMIM7, SMU1, SMYD5, SNAP25, SND1, SNRNP25, SNRNP27, SNRNP48, SNRPB2, SNRPC, SNTB1, SNW1, SNX5, SOHLH2, SPAST, SPATA33, SPC24, SPIN1, SPR, SREBF2, SREK1IP1, SRF, SRI, SRP14, SRP68, SRPK1, SRPRB, SRRM2, SRSF11, SS18, SSBP3, STAM2, STARD3, STARD7, STAT1, STAT3, STAU1, STAU2, STEAP1, STEAP2, STIM2, STK25, STK38, STK40, STRADA, STRAP, STT3A, STX16, STXBP2, SUCLA2, SUCLG1, SUCLG2, SUGP1, SUN1, SWAP70, SYCE1, SYNGR3, SYNJ2BP, SZRD1, TADA2A, TAF5, TAOK3, TBC1D10A, TBC1D22A, TBC1D5, TBCA, TBKBP1, TCERG1, TCF7L2, TCHP, TCOF1, TDRD3, TERF1, TEX2, TEX261, TFAP2A, TFPT, TGDS, THOC3, THOC5, TIGD1, TIMM23, TIMMDC1, TIMP1, TIPRL, TJAP1, TK1, TLK1, TM7SF3, TM9SF4, TMEM109, TMEM123, TMEM138, TMEM158, TMEM169, TMEM192, TMEM205, TMEM209, TMEM39B, TMEM43, TMEM63B, TMLHE, TMOD3, TNK2, TNNT1, TNRC6A, TOLLIP, TOM1, TOMM40, TOP1MT, TPM3, TPM4, TRABD, TRAF7, TRAM2, TRAP1, TRAPPC3, TRIM16, TRIM24, TRIM25, TRIM58, TRIOBP, TRIP10, TRIQK, TRIR, TRMT1, TRMT2B, TRMU, TSLIG2, TSPAN3, TSPAN4, TSPO, TTC4, TTC5, TULP3, TWF2, TXN2, TXNL4A, U2AF2, UBAC2, UBAP2, UBE2G2, UBE2I, UBE2K, UBE2L3, UBE2R2, UBE2T, UBE2V2, UBE2W, UBXN6, UCHL5, UCKL1, UHMK1, UHRF2, UNC119B, UPF1, UPF2, UPF3B, UQCRC1, UQCRH, UROS, USP14, USP22, USP48, USP49, USP7, UTP11, UTP6, VIM, VMP1, VPS35L, VPS36, VPS39, VPS4A, VPS4B, VPS8, VSIG10, VTA1, WARS2, WASF2, WBP11, WDR1, WDR18, WDR76, WDR77, WDTC1, WIPF1, WNT5B, XAB2, XPR1, XRCC1, XRCC5, XRCC6, YBX1, YEATS2, YIF1A, YJU2, YWHAG, ZC3H7A, ZCCHC4, ZDHHC13, ZDHHC16, ZDHHC3, ZFP64, ZFP91, ZFR, ZMIZ2, ZNF160, ZNF280C, ZNF286A, ZNF732, ZNF777, ZNF787, ZNF814, ZNG1A, ZNG1B, ZRSR2, ZWILCH, ZZZ3

Column: 41467_2025_62619_MOESM10_ESM.xlsx-Figure_6B-Acumulative_distribution_of_U-rich_mRNA_binding_to_PABPC1_under_stress_condition; 41467_2025_62619_MOESM10_ESM.xlsx-Figure_6B-Unnamed_6
Genes (929): AADAT, AARD, ABCF2, ABHD10, ABHD3, ACOT13, AGA, AGPAT1, AIG1, AK1, AK5, AKIP1, ALDH9A1, ALKBH6, AMD1, AMN1, ANAPC11, ANAPC13, ANAPC16, ANKMY2, ANKRA2, ANKRD13A, ANP32B, ANXA1, ANXA2, ANXA4, ANXA5, AP1S2, AP4S1, APOBEC3D, APOO, ARAF, ARF1, ARHGAP17, ARL3, ARPC1A, ARPC2, ARPC4, ARV1, ASAH2, ATF2, ATG12, ATG13, ATG3, ATG4C, ATP1B3, ATP23, ATP5MG, ATP6V1G1, ATXN3, AURKA, AVEN, AZI2, BAG1, BAIAP2L1, BANP, BARX2, BASP1, BBS7, BBX, BCAS2, BCL2L12, BCL2L13, BET1, BICD1, BIK, BIN1, BIRC2, BIRC5, BKGD, BLOC1S2, BMERB1, BNIP1, BORCS5, BPGM, BRD7, BRK1, BRMS1L, BTF3L4, BZW2, C11orf58, C12orf43, C12orf75, C15orf40, C15orf61, C17orf58, C17orf75, C18orf32, C1orf21, C2CD3, C2orf76, C3orf52, C5orf58, C9orf40, CAB39L, CALM2, CALM3, CALR, CAMK2G, CAMLG, CAPZA2, CAPZB, CARD19, CARD8, CASP6, CAV1, CAV2, CBX4, CCAR1, CCDC112, CCDC122, CCDC148, CCDC181, CCDC34, CCDC68, CCDC69, CCDC7, CCDC74A, CCNB1IP1, CCNB2, CCNH, CCNI, CD200, CD47, CD9, CD99, CDC23, CDCA4, CDIN1, CDK16, CDK7, CDK9, CDKAL1, CDKL3, CDKN1A, CDKN2A, CENPH, CENPK, CENPQ, CENPW, CEP19, CEP57, CEP70, CEP89, CETN3, CFAP20DC, CFAP298, CFAP300, CFAP36, CFL2, CGRRF1, CHCHD7, CHEK2, CHKA, CHRAC1, CIBAR1, CIP2A, CISD2, CLDND1, CLGN, CLMN, CMBL, CMTM1, CMTM3, CMTM8, CNIH4, CNOT11, CNOT2, CNOT3, CNOT4, CNOT7, CNTD1, COA4, COA6, COG2, COG7, COIL, COMMD2, COMMD7, COMMD8, COMMD9, COPS3, COPS5, COPS7B, COPS9, COX10, COX16, COX7B2, COX7C, COXFA4L3, CREM, CRNKL1, CRYL1, CRYZL1, CSK, CSNK1E, CSTF3, CTNNAL1, CTSC, CUL2, CWC15, CXCL2, CYB561A3, CYCS, DCAF6, DCK, DDA1, DDX10, DDX55, DDX59, DENR, DHRSX, DHX32, DIPK1A, DLG4, DLX5, DNAAF11, DNAAF4, DNAJA2, DNAJB5, DNAJB6, DNAJC8, DNAL1, DPF1, DPH3, DPP9, DRC9, DSN1, DTWD1, DUSP14, DYNLT1, EBAG9, EBNA1BP2, EBP, ECHS1, EEF1E1, EFCAB11, EFHD2, EIF2AK1, EIF2AK2, EIF2B3, EIF2D, EIF2S1, EIF2S2, EIF3L, EIF4E, EIF4E2, EIF5A, EIF5AL1, EIPR1, ELFN1, ELOVL2, ELOVL4, ELP6, EMC4, ENO2, ENOSF1, ERAL1, ERAP1, ERGIC1, ERICH1, ERICH2, ERP44, ETFA, EXOC5, EXOSC10, EXOSC9, FADS1, FAM117A, FAM120A, FAM133B, FAM161A, FAM222B, FAM234A, FAM241B, FAM81A, FARP1, FBXL5, FDFT1, FERMT1, FGFR1OP2, FHL1, FIP1L1, FLAD1, FLYWCH2, FOXD1, FOXG1, FOXP1, FOXP2, FSAF1, FUT8, FXN, GADD45A, GAGE1, GAMT, GANC, GATAD2A, GCFC2, GCSH, GEMIN8, GGCT, GID8, GKAP1, GLO1, GLRX, GLTP, GNAZ, GNG10, GNG12, GNL2, GOLGA1, GOLGA7, GOLM2, GORASP2, GPATCH4, GPHN, GPI, GSDMD, GSR, GSS, GTF2A2, GULP1, HACD3, HASPIN, HAUS2, HCCS, HDAC2, HDDC2, HDGF, HEATR5A, HIKESHI, HMGN2, HMGN4, HMGN5, HMOX1, HNRNPUL1, HOXA10, HOXA4, HOXA9, HOXB7, HOXB9, HOXC9, HPRT1, HRK, HSD17B7, HSF1, HSPA2, ICA1, ICA1L, IFT38, IFT46, IFT74, IFTAP, IGF2BP2, IKBIP, ILF2, IMPA2, ING1, ING3, INTS13, IQCB1, ISCA1, ISG20L2, ISY1, ITFG1, ITGB1BP1, ITSN1, JDP2, JHY, JOSD1, KBTBD3, KCMF1, KCNMA1, KCTD15, KCTD20, KDELR1, KHSRP, KIAA1143, KLF3, KLHL36, KLHL7, KNOP1, KRCC1, KRTAP2-3, KRTAP2-4, LACTB2, LAPTM4B, LAS1L, LBR, LDAF1, LDLRAD3, LEPROTL1, LETMD1, LIMA1, LIMS1, LIPA, LITAF, LLPH, LOXL1, LRRC49, LRRC8A, LRRC8D, LRRCC1, LRTOMT, LSM4, LSM6, LTAP1, LTV1, LUC7L2, LYAR, LYPLAL1, LZIC, MACROH2A1, MAGEA2, MAGEA6, MAK16, MAP2K3, MAP3K7CL, MAP7, MAP7D2, MAPK1IP1L, MAPT, MARVELD1, MAT2B, MBD4, MCM4, MCTS1, MCU, MCUR1, ME1, MECR, MED19, MED30, MED6, MEF2D, MEIOB, MEIS2, MELK, METTL5, METTL6, METTL8, MGAT2, MGRN1, MIA2, MICAL2, MID1IP1, MIX23, MLF1, MLLT10, MLLT11, MME, MNS1, MOB3A, MORF4L1, MORF4L2, MOSMO, MOSPD1, MPHOSPH6, MRAP2, MRPL30, MRPL33, MRPL44, MRPS10, MRPS27, MRPS31, MRTO4, MSANTD3, MSI2, MSL3, MSMO1, MTA1, MTCP1, MTFMT, MTFR2, MTHFD1L, MTHFD2L, MTIF3, MTPN, MTRF1, MTSS1, MTX2, MYADM, MYEF2, MYLK, MZT1, NAA38, NACC2, NAP1L1, NAPA, NCKAP1, NCOR1, NDE1, NDFIP2, NDUFA10, NDUFA7, NDUFB2, NDUFB4, NDUFB5, NDUFC1, NDUFV3, NEDD8, NEIL2, NIFK, NIPSNAP1, NIPSNAP2, NME1, NMI, NMT2, NOB1, NOL10, NOL7, NOVA1, NPIPB11, NRG2, NRP2, NSFL1C, NSMCE3, NSMCE4A, NTAQ1, NUCB2, NUDT15, NUFIP1, NUMBL, NUP62, NUSAP1, NXT1, OARD1, ORC4, OSBPL1A, OSBPL6, OSTF1, OTUB1, PABIR1, PABPC1, PABPC4, PABPN1, PARD3, PARN, PARP1, PARPBP, PCBD2, PCBP2, PCLAF, PCNA, PCOLCE2, PDAP1, PDCD4, PDCL3, PDLIM3, PDSS1, PDSS2, PFDN4, PGAM1, PGAM5, PGP, PGRMC1, PHF7, PHTF2, PHYH, PIAS2, PIBF1, PIGBOS1, PIN4, PIP4K2B, PIP4P2, PKIA, PKN2, PKNOX1, PLAGL1, PLAU, PLIN3, PLPBP, PLPPR2, PMAIP1, PMP22, PMS1, PNN, POGLUT3, POLB, POLR1D, POLR1G, POLR2C, POLR2K, POLR3C, PPA2, PPHLN1, PPIA, PPID, PPIG, PPME1, PPP2R1A, PPP2R2B, PPP2R3C, PPP2R5C, PPP3CC, PRDM5, PRDX6, PRELID2, PRMT2, PROCR, PRPF38B, PRR16, PRRX1, PRSS16, PRSS27, PRTFDC1, PSIP1, PSMA5, PSMA7, PSMD10, PSMD11, PSMD7, PSMD9, PSMG2, PSPH, PTBP1, PTCD1, PTDSS1, PTMA, PTP4A1, PTPN2, PTPRK, PUS10, PUS3, PXDC1, PXMP4, PYROXD1, PYURF, R3HDM1, R3HDM2, RAB2A, RAB7A, RAB8A, RAD1, RAD21, RAD23A, RAD54B, RALA, RAMAC, RAN, RANBP1, RAP1B, RARA, RARS2, RBBP8, RBFOX2, RBM17, RBM34, RBM39, RBM4, RBM4B, RBPMS2, RCAN3, RDH13, RDX, REEP3, RERE, RFC1, RFC2, RGS10, RGS5, RIDA, RINL, RIOK1, RIPPLY2, RMC1, RMND1, RNASEH1, RNF145, RNF166, RNF182, RNF2, RNF41, RNF7, RNF8, RORA, RP9, RPL26, RPL36A, RPL36AL, RPL5, RPN1, RPP40, RPS27L, RPS3A, RPUSD3, RRAGA, RSL1D1, RTCA, RUVBL1, RWDD2B, RWDD4, SAMD10, SAP18, SARNP, SATB1, SCAF11, SCAPER, SCFD1, SCLT1, SCNM1, SDAD1, SDHAF2, SEC22A, SEC31A, SENP3, SERAC1, SERF1A, SERINC3, SERPINB1, SERPINE2, SETD3, SFPQ, SFSWAP, SFXN4, SH3BGRL, SH3BGRL2, SHOX2, SINHCAF, SIPA1L1, SIRT5, SIX1, SIX4, SKA1, SKA3, SKAP2, SLBP, SLC13A3, SLC15A4, SLC17A5, SLC25A23, SLC25A24, SLC25A46, SLC25A5, SLC30A5, SLC44A2, SLC48A1, SLC50A1, SLC71A1, SMAP2, SMARCC1, SMC6, SMIM11, SMIM19, SMIM8, SMNDC1, SMPDL3A, SMS, SNAP23, SNAP29, SNAPC1, SNRNP27, SNRPD1, SNX10, SNX2, SNX3, SNX6, SOX12, SPACA9, SPATS2L, SPCS1, SPMIP4, SPTSSA, SRD5A3, SRI, SRSF10, SRSF4, SSB, SSH2, ST6GAL1, ST7, STARD3NL, STAU1, STAU2, STC1, STIM2, STMP1, STX11, STX7, SUN3, SVBP, SVIP, SWSAP1, SYAP1, SYF2, SZRD1, TAF11, TANGO2, TARS3, TATDN1, TATDN3, TBC1D1, TBC1D23, TBC1D5, TBC1D7, TBCB, TBPL1, TCEA3, TCEAL4, TCF7, TCF7L1, TCF7L2, TCTN2, TESK2, TFAP2A, TFB2M, TFDP1, TFDP2, THEM4, TIGAR, TIMM22, TIMM9, TMA16, TMCO1, TMED2, TMEM126B, TMEM131, TMEM138, TMEM14A, TMEM156, TMEM167A, TMEM17, TMEM18, TMEM248, TMEM263, TMEM35B, TMEM38B, TMEM50A, TMEM74, TMEM97, TMX4, TNFAIP1, TOB2, TONSL, TOR2A, TP53TG3, TP53TG3C, TP53TG3D, TPD52L1, TPGS2, TPTE, TRABD2A, TRDMT1, TRIM27, TRIQK, TRIT1, TRMO, TRMT10A, TSC22D4, TSPAN15, TSPAN6, TSPAN9, TXN, TXN2, TXNDC12, TXNL4A, UBAC2, UBE2A, UBE2E2, UBE2F, UBE2L3, UBE2N, UBE2V1, UBE3D, UCHL3, UFM1, UPF2, UPF3A, UPF3B, UQCR11, UQCRB, UQCRC2, URM1, UROD, USB1, USP36, USP49, UTP11, VAMP3, VAMP4, VAPB, VBP1, VCF2, VDAC1, VDAC2, VDAC3, VMA21, VWA5A, WASF1, WASHC3, WDR5, WDR76, WIPI2, WSB2, XKR9, XPA, XPO6, XPOT, XRN2, XTBD1, XXYLT1, YAF2, YBX3, YME1L1, YPEL5, YTHDF2, ZBED11, ZBED8L, ZC3H8, ZCCHC10, ZCCHC7, ZCRB1, ZDHHC3, ZFP36, ZFP36L1, ZFR, ZHX3, ZMAT2, ZMYM5, ZMYND11, ZNF362, ZNF384, ZNF385D, ZNF410, ZNF622, ZNF689, ZNF880, ZNRF1, ZRSR2
